Paper: PMC13658184
Gene lists read by software from the paper's tables and supplementary files (Rummagene). Names were converted to human gene symbols, whatever the organism studied; row order is not kept.

Column: 41538_2026_955_MOESM1_ESM.pdf-2-Gene_names
Genes (6): HSP90AA1, AKT1, MMP9, CASP3, EGFR, SRC
